Paper: PMC9580863
Source: Rummagene, which extracts columns of genes from supplementary tables. Genes are given as human symbols even where the study used another organism, and not in the table's order.

Column: DataSheet3.xlsx-Sheet_1_Breast-Signature_gene
Caption: Click here for additional data file
Genes (50): RHOA, TOP2A, ACTB, FOS, AURKB, MAPK14, MAPK1, PCNA, OAS2, KIT, CAD, HSPA8, TSPO, ESR1, HSP90AB1, CDC42, PPARG, GMPS, AR, DCN, CDK2, FGF2, TNF, ALB, OAS3, CDC20, BCL2, CDKN2A, ACACB, NRAS, HDAC2, BIRC5, GAPDH, CCNB1, SMARCA4, EGR1, CDK4, OASL, YWHAZ, PLK1, CTNNB1, EZH2, HSPA5, CDK1, RAD51, AURKA, SRC, RAC3, ISG15, HDAC1

Column: DataSheet3.xlsx-Sheet_2_Liver-Signature_gene
Caption: Click here for additional data file
Genes (50): PRDM10, UBD, ACACB, CDKN2A, HSPA8, HSP90AA1, CDK4, HSPA4, CDH1, ALB, ACTB, HSP90AB1, AKT1, SUMO2, ELAVL1, ITGA2, FOS, CDC42, UMPS, TOP2A, SRC, RHOA, F2, MAPK14, CTNNB1, MAPK1, EGFR, FAU, HRAS, ACACA, CAD, MYC, NRAS, HDAC1, RAC1, XPO1, UBC, NFKB1, CD8A, SMARCA4, JUN, CCND1, CDK1, GAPDH, ACLY, ESR1, CAT, FYN, DECR1, PCNA

Column: DataSheet3.xlsx-Sheet_3_Prostate-Signature_gene
Caption: Click here for additional data file
Genes (50): GART, MTOR, PTEN, TOP2A, EGFR, MAPK1, ACTA2, ALB, ITGA2, UBL4A, STAT3, IL6, PRDM10, AR, UBB, SMARCA4, PRKCA, HRAS, CAD, INS, P4HB, ACTB, BCL2, FOS, CDKN2A, EGR1, SUMO2, MYC, ESR1, ACACA, RAC3, CTNNB1, VEGFA, GRB2, ACACB, POLR2A, HDAC1, PPP3CB, TSPO, CDK4, YWHAZ, OAS2, RAD51, KIT, ABL1, DECR1, GAPDH, HSP90AA1, IGF1, ISG15

Column: DataSheet3.xlsx-Sheet_4_Leukemia-Signature_gene
Caption: Click here for additional data file
Genes (50): BCL2, ACTA2, CSF1R, IRAK2, MAPK1, SMARCA4, LRRK2, MAPK8, HSPA5, PCNA, ACTB, CDK1, ABL1, CTNNB1, DPYD, CAD, AURKB, MYC, HDAC2, TOP2A, GMPS, HSP90AB1, LCK, CCT2, H2AZ1, HSPA4, MAPK14, ADCY7, ACTR2, BIRC5, KRAS, HACE1, MAPK13, FGR, RHOA, FYN, CD44, CD8A, DUT, JAK2, KIT, PTPRC, HCK, CDK4, CDK6, ERBB4, HDAC3, ISG15, RHOC, FURIN

Column: DataSheet3.xlsx-Sheet_5_Lung-Signature_gene
Caption: Click here for additional data file
Genes (49): ERBB2, EP300, TOP2A, CSNK2A1, UBC, CAD, ELAVL1, ACLY, CAT, BRCA1, GRB2, EGFR, EGR1, MYC, AKT1, SUMO2, GMPS, GAPDH, GSK3B, RHOB, CDK16, ESR1, HDAC2, CCNB1, HDAC1, HSP90AA1, FOS, CDKN2A, UBB, ACTB, AURKB, UMPS, FURIN, NOTCH1, HRAS, RAD51, TSPO, CDK4, STAT3, CREB1, RAC1, HSP90AB1, CCND1, UBL4A, CDK2, BCL2, RAC3, PCNA, CDK1

Column: DataSheet3.xlsx-Sheet_6_Lymphoma-Signature_gene
Caption: Click here for additional data file
Genes (50): HSPD1, CDK4, NFKB1, LRRK2, ALDH1L1, LCK, RHOH, ABCA1, ICAM1, CDK5, FOXO1, PRDM10, RRAS, GART, STAT1, RB1, VEGFA, ACTN3, ACTG2, ADCY9, UMPS, RHOB, ADCY6, ACLY, MAPK11, FOS, DMD, AIF1, ABCB1, PTEN, OAS2, ACACA, PSEN1, GNB1, OAS3, ACTBL2, BCL2, IL6, PHLPP1, HSPA2, ADCY4, JAK1, SMARCA2, ACTC1, ACACB, RAD23B, ACTR3B, EP300, SYK, MYO1G

Column: DataSheet3.xlsx-Sheet_7_Colorectal-Signature_gene
Caption: Click here for additional data file
Genes (50): ADCY10, EGFR, ACTR1B, MMP9, TGFB1, APAF1, SETD2, ESR1, ALG11, ACTG2, LCK, PDGFRB, HDAC9, PRKDC, ACTC1, ICAM1, ACTL7B, ABCG2, CD4, ADCY2, ABCA1, ANKRD28, MAPK13, ITGAM, ACTA2, MYC, ALYREF, CDH1, APOE, ACTN3, FGFR1, CDC42, XPO1, EGR1, TOP2B, CD8A, ERN2, PIKFYVE, AGPAT3, GSK3A, RHOBTB2, APP, ABCE1, ACLY, FYN, ABCB4, ANKRD1, CDH2, CFTR, MAPK3

Column: DataSheet3.xlsx-Sheet_8_Colon-Signature_gene
Caption: Click here for additional data file
Genes (50): CDK1, HDAC3, IL6, HSP90AB1, EIF4A2, APP, GSR, GNB1, ACTR1B, CDK5, CSNK2A1, CXCL8, KAT2A, ARL6, KDR, JAK2, DLG3, ACACA, ICAM1, CCT2, DVL1, KRAS, HSP90B1, EGR1, GTPBP4, EGFR, CREBBP, LRRK2, CDH1, ITGB1, FURIN, INSR, ENO3, ENO1, EZR, HSPA5, HDAC2, CFTR, FYN, EP300, HIF1A, GART, STAT3, CDK17, ITGA2, ERBB2, CREB1, GAPDH, BAX, CSNK2A3

Column: DataSheet3.xlsx-Sheet_9_Ovarian-Signature_gene
Caption: Click here for additional data file
Genes (50): COX16, ACTR2, CDK5, B4GALT5, ANG, BMP4, ADCY10, ADCY8, BTBD3, CNTN6, ARHGEF3, CDC20, AMACR, BTBD7, ESR1, MAPDA, ARHGAP5, ACOT8, COPB2, CREBBP, CBX4, CDK14, ADAM17, BDNF, CIB2, CDC14B, CRCT1, COPG1, APOB, CCNA1, HSD17B2, AP4B1, ATP2A2, CEP63, CCR5, CDK3, AKT3, CTCFL, CSNK2A2, BMP2, ARPC1A, ADRA2A, ARSL, CDH17, CCNB2, CCT4, BCL2, ASB8, ABCB1, CDKN1A

Column: DataSheet3.xlsx-Sheet_10_Pancreatic-Signature_gene
Caption: Click here for additional data file
Genes (50): RALA, DHH, UBE2B, ADCY6, ACACB, GNAI1, RET, KAT2B, RPS9, FKBP1C, GATA2, PRKG2, ALDH1A3, MAPK6, BCKDHA, SHC1, FOSL1, FGFR3, CASP3, HDAC10, PXN, EGR1, CDKN1B, STAT5A, HDAC5, EPHA2, CSNK2A2, SERPINB3, SERPINB4, ACTC1, STK38, TNNT2, ABL2, HADHA, NWD1, PTGS2, CCND1, IHH, PIK3C3, CAT, KMT2C, BBS10, SGK3, YWHAG, HSPA4, TUBB6, SNRPA1, FKBP1A, LATS1, TGFB1

Column: DataSheet3.xlsx-Sheet_11_Bladder-Signature_gene
Caption: Click here for additional data file
Genes (50): RHOJ, MAPK13, ICAM1, SNCA, JUN, IL6, ABL1, BIRC5, PLK1, RIPK4, LEP, SMAD3, HSD17B6, SRC, CAD, PDGFRB, IL2, MAPK11, DECR1, FYN, PPARG, UBC, CUL1, CAT, CXCL8, GATA2, ACTA2, MMP9, ACTG2, ACTC1, BRCA1, GNB1, APOE, PTPN11, TP53, EGR1, PRKN, CDK6, TOP2A, MAPK12, GMPS, TSPO, SHH, DNM2, TLR4, MAPK3, MYO5A, DNM1, LRRK2, ITGA2

Column: DataSheet3.xlsx-Sheet_12_Gastric-Signature_gene
Caption: Click here for additional data file
Genes (50): GART, FGF2, DECR1, ACACA, PRKN, HDAC3, CDK2, ITGA2, BCL2, ERBB2, CDK4, XPO1, ACTG2, CTNNB1, CDK5, ACTC1, ISG15, GRB2, ACTA2, ZFAND4, FOS, KIT, F2, ABL1, CDH1, CDK1, ACTB, INS, ALB, MAPK1, FGFR1, AR, CD8A, HSPA5, APP, HSP90AB1, CDKN1A, CD79A, LRRK2, JUN, ATP4A, HSD17B6, HDAC1, ELAVL1, GAK, KAT2B, ACACB, GAPDH, SRC, EHMT2

Column: DataSheet3.xlsx-Sheet_13_Renal-Signature_gene
Caption: Click here for additional data file
Genes (49): RAC3, CDK4, KIT, CDK14, TP53, ABL1, MYB, EPRS1, TBP, PPARA, RHOB, GMPS, UBL4A, HDAC9, AURKB, BRCA1, PCNA, CDK6, CAT, PPARG, OASL, POLR2A, MTOR, MAPK8, PLK1, CDH1, YWHAE, HSPA5, MAPK14, ACLY, GART, XPO1, BCL2, NRAS, SGK1, PRKDC, PRKACB, TOP2A, FYN, TGFB1, CDK1, ACTA2, HSPA4, TSPO, RAD51, AKT1, KRAS, ACACA, CSNK2A1

Column: DataSheet2.xlsx-Sheet_4_Mutation_frequencies_of-Gene_ID; DataSheet2.xlsx-Sheet_4_Mutation_frequencies_of-Symbol; DataSheet2.xlsx-Sheet_5_Drug_targets-Target; DataSheet2.xlsx-Sheet_6_Mice_in_universal_signa-Gene_name; fbinf-02-780229.nxml--Gene_symbol
Caption: Click here for additional data file
Genes (50): OASL, ITGA2, ABL1, ISG15, JUN, GMPS, DECR1, IL6, HDAC1, NOTCH1, APP, CDK2, TLR4, PTEN, PPARG, BCL2, ACTA2, TOP2A, ACLY, CDK4, CAT, PLK1, EGR1, HSP90AB1, RHOB, ACTC1, TSPO, RAD51, CDK1, CAD, SRC, MAPK13, CDK5, TP53, GART, UBC, LRRK2, FOS, SMARCA2, ACACA, GAPDH, PDGFRB, UMPS, NRAS, XPO1, TGFB1, FYN, HSPA5, CDK6, MAPK3

Column: DataSheet4.docx-7-Gene_Symbol
Caption: Click here for additional data file
Genes (31): NOTCH1, MAPK13, CDK2, CDK1, HDAC1, HSP90AB1, UBC, IL6, TGFB1, ACLY, PPARG, TP53, RAD51, FOS, MAPK3, PTEN, ABL1, TLR4, JUN, GAPDH, FYN, PLK1, ITGA2, PDGFRB, CDK4, CAT, NRAS, SRC, CDK6, BCL2, ACACA
